Paper: PMC8441056
Gene lists read by software from the paper's tables and supplementary files (Rummagene). Names were converted to human gene symbols, whatever the organism studied; row order is not kept.

Column: CAC2-41-904-s002.doc-2-Target_gene
Caption: USA. The target sequences of all shRNAs we used are listed in Supplementary Table **S1**  SUPPORTING INFORMATION  Click here for additional data file
Genes (27): CACYBP, CCT5, CCT6A, CDC42SE1, CREB1, DCTPP1, HDAC1, HDAC2, HDAC3, HDAC4, HDAC5, HDAC6, HDAC8, HMGB3, KDELR2, MORF4L2, PAICS, PLK1, POC5, RCC1, S100A16, SHMT2, SLC7A5, SP1, SPINDOC, TUBA1C, UBE2C
